Paper: PMC4852434
Source: Rummagene, which extracts columns of genes from supplementary tables. Genes are given as human symbols even where the study used another organism, and not in the table's order.

Column: 13059_2016_945_MOESM3_ESM.xlsx-Pt-pRCC-Hugo_Symbol; 13059_2016_945_MOESM3_ESM.xlsx-Pt-pRCC-Gene_Name
Genes (132): CDHR5, SDIM1, POLR2H, DNM1L, ADGRA1, HEPACAM2, GREB1, PLK4, ZNF511, FOXK2, MUC2, EFCAB13, SLC26A3, MUC4, MSLN, POTEE, HYAL3, OR10G7, SLC17A6, UGT3A1, DDHD1, SPTBN5, WDR26, MGAM, GOLGA2, NELL1, RELCH, HTATIP2, DNAJC6, TNFRSF10C, DCST1, FAM178B, GOLGA6L2, GHRHR, SART3, PPRC1, VHL, MTRF1L, WWP2, AVPR1A, NBPF1, SON, RANBP2, GOLGA8R, ZNF730, DOCK11, CPA6, TONSL, MUC16, DAPK3, NCOA2, DHRS4, RIPOR1, CFI, TMPRSS13, DCTN1, MYO18A, ABCC5, RPH3AL, LRP2, CMTR2, HAGH, C3, CAPZA2, PKNOX1, COL11A2, TTN, PLEKHB1, GABRB1, MLLT10, TSNARE1, UPF3A, NXPH2, ZNF622, NUP188, HSPG2, IGLL1, FHDC1, SLC39A14, FCRL4, GPHN, ADAMTSL2, AP5Z1, RYR2, MTR, CYLD, ESYT2, ZFP37, PCSK5, RNF216, MZT2A, POTEG, HARS2, CES1, KCNA10, CCNDBP1, SLC35G1, DSPP, FAM25C, OR5I1, AMBRA1, ZAN, CXCL12, OR6M1, TBXAS1, TOX2, BBS9, PPP4R4, PDXDC1, KCNC4, CACFD1, SLC25A13, DCAF13, CSTF2, ASPH, PSTPIP1, UBR5, EFR3A, HMBS, RIMS2, WWC2, PSD4, HCAR1, MYADM, ZNF595, ZNF469, ABCA5, FBLL1, LDB2, SORBS2, ITPR1, RANBP17

Column: 13059_2016_945_MOESM3_ESM.xlsx-Pt-mRCC-Hugo_Symbol; 13059_2016_945_MOESM3_ESM.xlsx-Pt-mRCC-Gene_Name
Genes (139): ZNF511, RIPOR1, KIR3DL1, RYR2, FCRL4, ABCA5, BBS9, CCZ1, MUC4, PPARA, RPS6KA3, CTBP1, RANBP3, OR5I1, VHL, PLEKHB1, ZNF280B, TTN, CREB1, RIMS2, EML6, PPRC1, NBPF1, LRSAM1, FIP1L1, CFAP70, EXOC5, WWP2, NDUFV1, MTR, FBN2, SYK, PLK4, SLC25A13, PCDHA11, GOLGA2, CYLD, CFHR4, MYRIP, RELN, ZDHHC11, SSBP3, MUC16, DCAF13, ZNF622, SLC26A3, GABRB1, CAPZA2, ESYT2, BRWD3, CROCC, RANBP17, IGLL1, NUP188, CXCL12, CFI, PLA2G12B, OR10G7, HYAL3, CCNF, RPH3AL, DGKI, UPK3B, RELCH, POTEE, HACD3, KRT14, COL11A2, TCF25, DSCC1, KCNA10, EP400, TNRC18, ITCH, FHDC1, CALB2, AP4E1, DHRS4, ZAN, TSC22D2, ZNF730, DCAF1, PHLDB1, SIMC1, EWSR1, LDB2, PSTPIP1, REG1A, GOLGA8R, FBLL1, UBR5, DOCK11, POU2AF2, SYNGR1, CPZ, LRP2, WDR75, TSPOAP1, BRD9, ADGRD1, MINDY3, HRNR, TTC39B, DNAJC6, FAHD2A, CMTR2, SH3PXD2A, MBP, DNAI7, ZBTB40, SLC35G1, CGB5, ZNF425, EPAS1, FRG2C, MTRF1L, RNF13, TEX10, LRRC36, CST1, SLC39A14, VWDE, DDX11, RHPN1, DNM1L, CSTF2, POLR2H, TMEM14B, FCRLA, MTMR10, OR6M1, MYADM, UGT3A1, FOXK2, ARHGAP39, ABCC5, ADGRA1, PSD4, HEPACAM2

Column: 13059_2016_945_MOESM3_ESM.xlsx-PDX-pRCC-Hugo_Symbol; 13059_2016_945_MOESM3_ESM.xlsx-PDX-pRCC-Gene_Name
Genes (224): CBS, CDK5RAP2, MAPK7, ECRG4, KCNIP3, PPRC1, GOLGA6L2, NCAPG2, KALRN, ZAN, AVPR1A, NME9, CMTR2, SLC27A5, RPH3AL, WWP2, DIAPH3, DNM1L, CTDSPL2, ATMIN, MRPS2, PPP4R4, FCGR2B, PDK2, ADGRD1, PSMD9, DDHD1, MATR3, ALDH1A3, VAC14, MST1, CCDC40, TMEM14B, RBFA, ASPH, CIRBP, ALDH16A1, VASH1, CYLD, EWSR1, NXPH2, MCPH1, ACTR3B, HYAL3, CAPZA2, KRTAP10-6, DOCK11, HARS2, POLR2H, OR6M1, CALB2, COL25A1, HCAR1, TSACC, ZNF132, UBR5, MSLN, OR10G7, MCCC2, DHRS12, MUC16, LDB2, OGA, DEPDC5, UTY, AP5Z1, MYADM, PRSS3, COL11A2, IGLL1, SLC39A14, GK5, GREB1, UGT2B7, ZNF595, NELFB, ABCA5, TBC1D3B, KCNC4, BPIFA3, SCAF4, IGDCC3, NPVF, HBS1L, CES5A, LPL, ADAMTSL2, CTNS, LRP2, SLC26A3, REG1A, LILRA6, C8orf58, ABCC5, ZNF469, PYGB, SMPD4, RHPN1, SART3, BBS9, RELCH, GOLGA6A, DAPK3, CTBP1, TEKT1, CFI, MTRF1L, CEACAM20, CREB1, DCTN1, SLC39A11, FOXK2, AP4E1, RANBP3, BICRA, CACFD1, H2BC12, ALOX5, CA7, RRBP1, MAP3K7CL, HMBS, SLC17A6, YTHDC1, FBN2, HACD3, ZC3H4, CHD7, ABLIM3, RYR2, ESYT2, NKD1, NBPF1, FCRL4, PLEKHB1, SLC35G1, RIMS2, NR1I2, KLK9, NMNAT1, SMURF2, PTK2B, SLC25A13, MGAM, RNF216, PKNOX1, ZNF730, NUB1, EFCAB13, CTAGE1, MUC4, CNKSR2, SLC35G5, GOLGA8R, TPM4, KCNA10, VHL, SORBS2, ADGRV1, H3-5, CATSPER4, UGT3A1, SLC25A10, SCN1A, NCOA2, GABRB1, PSD4, RIPOR1, MTR, RANBP17, PDXDC1, PDE4DIP, FBLL1, GOLGA2, GPHN, ZNF511, POU6F2, SPTBN5, CCNDBP1, TMEM101, STX16, MYO7B, DNAJC6, KY, NUFIP1, CSTF2, CEP41, CXCL12, CABLES1, TTC34, FRG2C, RANBP2, OR5I1, AMBRA1, C1orf185, MYO5C, MYO18A, SLC5A2, GAA, NELL1, LRRC36, PLA2G12B, SMIM14, DCAF13, MUC12, SCARF2, WWC2, HOOK3, FHDC1, PSTPIP1, FCRLA, MAML3, PLK4, NIPSNAP2, FCN2, ZNF622, SCAPER, LCT, ZNF425, RBM19, HEPACAM2, SYNGR1, SCGB2A2, TTN

Column: 13059_2016_945_MOESM3_ESM.xlsx-PDX-mRCC-Hugo_Symbol; 13059_2016_945_MOESM3_ESM.xlsx-PDX-mRCC-Gene_Name
Genes (254): TSPOAP1, DEPDC5, NAV1, JDP2, ABCA5, NOA1, ADGRA1, EIF4G1, UMODL1, SDCBP2, HYAL3, ALDH3B2, SAFB, SYNGR1, ZNF469, QPCTL, CD164L2, STX12, IRX1, CLSTN2, KRT9, GPHN, SPMIP9, CFAP70, ESYT2, WDR88, BPIFB1, PKNOX1, PACRGL, BRSK1, SLC25A18, SUPT6H, HAT1, OR10G7, AGTRAP, SF3B1, MTRF1L, SLC26A3, CALML6, HOXD9, ANKLE2, U2AF1, FCRL4, MTMR10, APBB1IP, TAF1A, DNAJC6, MBP, FHDC1, RPH3AL, DTD2, GORASP2, CUL2, KRTAP10-12, HMBS, KRTAP4-3, SLC16A14, TNFSF12, KMT2D, RDH13, SPTA1, PPP4R4, ELOVL5, ZNF622, SPTBN5, NCOA2, KRT14, RNF126, RALB, SLC22A8, STAC3, PPFIA4, TMPRSS13, PRSS1, SCGB2A2, PDLIM4, RANBP17, CA5A, LCE1A, PLXNB3, HTR4, CCDC66, SLC17A6, MYO15B, BBS9, ABCC5, HERC2, COL11A2, EFCAB13, NELL1, PGAP6, HEPACAM2, RMDN3, AP4E1, ZNF511, MTMR8, EOMES, LRP1, USP8, TSNARE1, CALB2, CDH16, CFI, IGLL1, ASPH, OR5I1, SDHA, TAS2R20, LOC102724971, GRIK3, GAA, PPP1R12C, POR, OR6M1, SPACA3, VHL, CSTF2, CLUL1, UBR5, TPM1, CMTR2, DYNC2H1, MINDY3, ARFGAP3, CORO7-PAM16, MSH6, RIPOR1, CACUL1, FCRLA, POU2AF2, ZNF425, DENND2B, WTIP, DCTN1, NBN, GPD1, CTAGE1, CDK5RAP2, ITPR3, IMPACT, ALB, SLC39A14, HARS2, PALM2AKAP2, ZNF567, EPAS1, TK1, HOOK2, ARHGAP27, DOCK11, TCP11L1, PRR4, FANCD2, TMEM247, WNT4, LMBRD1, CACNA1G, PRSS3, LAMA5, HACD3, ARHGAP33, SLC35G1, SART3, KCNA10, ZNF695, LIPK, AGER, CXCL12, GOLGA2, HSP90AA1, CHRNB4, JUND, PTK2B, PGRMC1, ZBTB40, RIMS2, LTN1, ALDH1A3, MUC16, FAM13A, ABCB5, SORBS2, BAIAP2, PPRC1, LDB2, CYLD, BRWD3, PHLDB1, DCAF13, RHPN1, ATL3, GOLGA8R, MEPCE, REG1A, MITF, NXPH2, CELA1, DHRS4, LRP2, CSF2RB, POMGNT1, GALNT9, RBM15, ADAMTSL2, LRRC36, BMP2, MYADM, PDE4C, RELCH, AP5Z1, MUC4, SLC25A13, FBN2, PLK4, ZAN, TEKT1, RNF216, CAPZA2, ARHGEF4, ADGRD1, OR2M5, OTOG, IL1R1, SULT1A1, YTHDC1, RYR2, DAPK3, TNFRSF25, TBKBP1, FBLL1, TAF8, GLI2, ACTA1, ADRA2B, NDUFAF5, DLGAP3, NMNAT1, PSTPIP1, CNTNAP2, MTR, CPZ, ADH5, BUB1, PSD4, KIF7, TBX21, DNM1L, PLA2G12B, ZNF730, WWP2, SNRNP200, POLR2H, SMTN, DDX19B
